Paper: PMC9426729
Gene lists read by software from the paper's tables and supplementary files (Rummagene). Names were converted to human gene symbols, whatever the organism studied; row order is not kept.

Column: joem-64-e550-s001.docx-0-Biomarker
Caption: SUPPLEMENTARY MATERIAL
Genes (8): IL6 ELANE RNASE3 MPO ICAM1 SCGB1A1 CCL2 CRP
